Paper: PMC10937467
Gene lists read by software from the paper's tables and supplementary files (Rummagene). Names were converted to human gene symbols, whatever the organism studied; row order is not kept.

Column: fonc-13-1327147.nxml-Table_1-Name
Genes (7): NUF2, PON1, SF3B4, MYBL2, HMMR, PAGE1, CDCA8
